Paper: PMC11329394
Source: Rummagene, which extracts columns of genes from supplementary tables. Genes are given as human symbols even where the study used another organism, and not in the table's order.

Column: 394_2024_3431_MOESM1_ESM.docx-1-Gene
Genes (24): ABCB4, ANPEP, APOL3, CASP8, CD276, CHEK2, EFHD1, EPHA2, ERLIN1, GPAM, HSD17B13, IL1RN, KLF10, MERTK, MLXIP, MTARC1, NFATC4, PANX1, PCCB, PPARG, SHROOM3, TM6SF2, TRIB1, TRIM5
